Paper: PMC6350650
Source: Rummagene, which extracts columns of genes from supplementary tables. Genes are given as human symbols even where the study used another organism, and not in the table's order.

Column: rmhp-12-005.nxml--Identifier
Caption: roles which would be engaged in OD in hospitals across NSW (as detailed in **Table 1**)  Responder roles and organization (C: hospital based; P: policy or legal organization)C1P1P2C2C3C4P3P4C5C6C7C8
Genes (7): C2 C3 C4A C5 C6 C7 SLC10A4
